Source: Rummagene, which extracts columns of genes from supplementary tables. Genes are given as human symbols even where the study used another organism, and not in the table's order.

Genes (44): BCL6 CCL2 CCR7 CCR8 CD163 CD19 CD1C CD68 CD79A CD8A CD8B CEACAM8 CTLA4 FOXP3 GATA3 GZMB HAVCR2 HLA-DPA1 HLA-DPB1 HLA-DQB1 HLA-DRA IL10 IL13 IL17A IL21 IRF5 ITGAM ITGAX LAG3 MS4A4A NOS2 NRP1 PDCD1 PTGS2 STAT1 STAT3 STAT4 STAT5A STAT5B STAT6 TBX21 TGFB1 TNF VSIG4
Column: DataSheet_1.docx-3-Marker_Genes
Caption: cohort. The detailed demographics of enrolled glioma patients in both cohorts were included in **Supplementary Tables 1**  Click here for additional data file

Paper: PMC8277382
